Paper: PMC5509858
Source: Rummagene, which extracts columns of genes from supplementary tables. Genes are given as human symbols even where the study used another organism, and not in the table's order.

Column: TJP-595-4695.nxml--Unnamed_1
Genes (10): ATP2A2, ATP2B1, KCNJ4, DNAH8, CALM1, KCNE1, TCIRG1, CALM3, ATP2B4, KCNJ12
